Paper: PMC4989457 (part 5 of 6)
Source: Rummagene, which extracts columns of genes from supplementary tables. Genes are given as human symbols even where the study used another organism, and not in the table's order.

Column: 13073_2016_339_MOESM3_ESM.xls-MITF-_SURVIVAL-hugo_id
Genes (2429): A2M, AAK1, AASDH, AASS, ABCA2, ABCA3, ABCA5, ABCB7, ABCC1, ABCC4, ABCC9, ABCD1, ABCE1, ABCG2, ABHD10, ABI3BP, ABR, ABRAXAS1, ACACA, ACACB, ACADSB, ACAN, ACBD5, ACE, ACER3, ACIN1, ACLY, ACSL1, ACSL3, ACSL4, ACSL5, ACSS2, ACTN4, ACVR2A, ADAM10, ADAM17, ADAM9, ADAMTS10, ADAMTS12, ADAMTS9, ADARB1, ADCY1, ADCY3, ADCY6, ADGRA2, ADGRA3, ADGRB2, ADGRE2, ADGRF5, ADGRG1, ADGRG6, ADGRL2, ADIPOR1, ADIPOR2, ADORA1, ADORA2A, ADPRH, ADPRM, AEBP1, AEN, AFAP1L1, AFF1, AFF3, AGO1, AGO2, AGO3, AGPAT1, AGPAT3, AGPS, AGTPBP1, AHCYL1, AHI1, AK3, AK4, AKAP1, AKAP12, AKAP13, AKAP19, AKAP7, AKAP9, AKNA, AKT1, ALCAM, ALDH18A1, ALDH1A3, ALDH1L2, ALDH3B1, ALG10B, ALG6, ALKBH8, ALPK1, ALS2, AMD1, AMMECR1, AMMECR1L, AMOTL1, AMPD2, AMZ2, ANAPC4, ANAPC5, ANGEL2, ANK2, ANKFY1, ANKIB1, ANKRD12, ANKRD13A, ANKRD16, ANKRD23, ANKRD26, ANKRD28, ANKRD50, ANKRD6, ANKZF1, ANLN, ANO1, ANO10, ANO6, AP1B1, AP1G1, AP1S3, AP2B1, AP3D1, AP3M1, AP4E1, APAF1, APBB2, APC, API5, APLP2, APOL1, APPBP2, APPL2, ARAP3, ARB2A, ARCN1, ARFGAP2, ARFGEF1, ARFGEF2, ARFIP1, ARHGAP10, ARHGAP11A, ARHGAP12, ARHGAP21, ARHGAP24, ARHGAP25, ARHGAP29, ARHGAP30, ARHGAP32, ARHGAP33, ARHGAP4, ARHGAP42, ARHGAP5, ARHGAP6, ARHGEF10, ARHGEF10L, ARHGEF11, ARHGEF18, ARHGEF2, ARHGEF26, ARHGEF28, ARHGEF3, ARHGEF7, ARID1B, ARID2, ARL15, ARL17A, ARMC5, ARMCX2, ARMH3, ARNT, ARNT2, ARSK, ASAP1, ASAP3, ASB13, ASB8, ASL, ASPH, ASPN, ATAD1, ATAD2, ATAD2B, ATF2, ATF7, ATF7IP, ATF7IP2, ATG10, ATG13, ATG14, ATG16L1, ATG2A, ATG4A, ATG4C, ATL2, ATOSA, ATP10D, ATP11A, ATP11B, ATP11C, ATP13A1, ATP13A3, ATP1A1, ATP2A3, ATP2B1, ATP2B4, ATP6V0A1, ATP6V1E2, ATP7B, ATP8A1, ATP9A, ATP9B, ATRX, ATXN2L, ATXN7L3, AUH, AXL, AZI2, B3GALNT1, B3GLCT, B3GNT5, B4GALNT3, B4GALT6, BACH1, BAG6, BAIAP3, BAP1, BAZ2A, BBS4, BBS9, BBX, BCAP29, BCAR1, BCAS3, BCL11B, BCL2L11, BCL9L, BCLAF1, BCOR, BCR, BDKRB2, BDP1, BEND6, BFAR, BICRAL, BIN2, BKGD, BLM, BLOC1S6, BLTP1, BLTP2, BLTP3A, BLTP3B, BMAL1, BMF, BMP2K, BMPR1A, BNC2, BNIP2, BORA, BPTF, BRCA1, BRD8, BRD9, BRF1, BROX, BRPF3, BRSK1, BRWD1, BRWD3, BTBD3, BTBD7, BTBD9, BTN3A2, BUB1, BUB3, C12orf76, C18orf54, C19orf25, C1GALT1, C1QTNF3, C1orf198, C2CD2, C4A, C5orf22, C5orf24, CA12, CA14, CAB39, CABYR, CACHD1, CACNA1C, CACTIN, CAD, CADM1, CADPS2, CALCRL, CALD1, CAMKK2, CAMSAP1, CAMSAP2, CAMTA2, CAND1, CAND2, CASK, CASKIN2, CASP10, CASP2, CASP7, CASP8, CASP8AP2, CBFA2T2, CBLB, CBX7, CC2D1A, CCDC102B, CCDC125, CCDC138, CCDC14, CCDC146, CCDC18, CCDC186, CCDC66, CCDC80, CCDC82, CCDC88A, CCDC91, CCDC92, CCDC9B, CCL28, CCNB1IP1, CCNC, CCNF, CCNG2, CCNJ, CCNL2, CCNT1, CCT6B, CD109, CD200, CD209, CD276, CD28, CD36, CD4, CD53, CD55, CD72, CD84, CD86, CD99, CD99L2, CDC25A, CDC27, CDC42BPA, CDC42SE2, CDC50A, CDC7, CDCA2, CDH1, CDH19, CDH24, CDIN1, CDK14, CDK16, CDK18, CDK19, CDK5RAP2, CDK8, CDON, CDV3, CEMIP2, CENPK, CENPP, CEP135, CEP152, CEP162, CEP170, CEP192, CEP290, CEP295, CEP350, CEP55, CEP57L1, CEP68, CEP70, CEP85, CEP89, CEP95, CEP97, CEPT1, CERK, CFAP119, CFAP263, CFI, CHAMP1, CHD1, CHD1L, CHD3, CHD4, CHD6, CHD8, CHD9, CHIC1, CHM, CHMP5, CHPF2, CHRNA10, CHST12, CHTF8, CIPC, CIT, CKAP2L, CKAP5, CLASP1, CLASP2, CLBA1, CLCN2, CLCN3, CLCN4, CLCN7, CLDN15, CLDN7, CLDND1, CLEC16A, CLIP1, CLIP4, CLSPN, CLSTN1, CLUH, CMIP, CMKLR1, CMTM4, CMTR2, CNEP1R1, CNOT1, CNOT10, CNOT12, CNOT6, CNTNAP1, COA1, COG3, COG4, COL12A1, COL14A1, COL18A1, COL5A2, COL6A1, COL6A2, COL6A3, COL8A1, COL8A2, COLGALT2, COPB2, COQ8A, COQ8B, CPAP, CPD, CPEB1, CPEB4, CPLANE1, CPLX1, CPM, CPNE3, CPNE5, CPNE8, CPS1, CPSF3, CPSF7, CRACD, CRCP, CREB3L2, CREBL2, CRPPA, CRTAP, CRY2, CSDE1, CSE1L, CSF3R, CSNK2A1, CSPP1, CSRNP1, CTCF, CTCFL, CTDSP2, CTDSPL, CTDSPL2, CTNNA1, CTNNAL1, CUL1, CUL2, CUL3, CUL4A, CUL4B, CUL7, CUL9, CUX1, CWC22, CWF19L1, CWF19L2, CXCL16, CYB561A3, CYB561D1, CYB5R2, CYBB, CYBC1, CYFIP1, CYFIP2, CYLD, CYP26B1, CYTH1, CYTH3, CYTH4, DAB2IP, DAPK1, DAXX, DBF4, DCAF1, DCAF17, DCAF4, DCAF6, DCAF7, DCBLD1, DCLK1, DCLK2, DCLRE1C, DCP1A, DCP2, DCUN1D2, DDIAS, DDR1, DDX17, DDX24, DDX3X, DDX42, DDX6, DELE1, DENND10, DENND1A, DENND2B, DENND4C, DEPDC1, DEPDC5, DESI2, DGCR8, DGKD, DGKH, DHCR24, DHRS13, DHX16, DHX32, DHX33, DHX35, DHX37, DHX38, DHX40, DHX57, DHX9, DIAPH3, DICER1, DIO2, DIP2A, DIP2B, DIS3, DIS3L, DIXDC1, DLC1, DLG1, DLG3, DLG5, DLGAP4, DMTF1, DMTN, DMXL1, DMXL2, DNAAF5, DNAAF9, DNAJB2, DNAJB6, DNAJC16, DNAJC24, DNAJC27, DNAJC3, DNAL1, DNM1, DNM1L, DNM3, DNMBP, DNMT1, DNMT3B, DOCK10, DOCK11, DOCK2, DOCK4, DOCK6, DOCK7, DOCK8, DOK1, DOK2, DOP1B, DPP8, DPY19L2, DPY19L3, DRC8, DRP2, DSE, DTL, DTNB, DTX3L, DUS2, DUSP19, DYM, DYNC1LI2, DYNC2H1, DYRK1A, DZIP3, E2F6, E2F7, E2F8, EAF1, EBF1, ECE1, ECHDC1, ECT2, EDA, EDC4, EDNRA, EDNRB, EFTUD2, EGR3, EHD2, EHD3, EIF2AK2, EIF2AK4, EIF3L, EIF4E, EIF4G1, EIF4G2, EIF4H, EIF5, ELAC2, ELF1, ELMO2, ELP1, ELP3, EMB, EMILIN1, EML4, EMP1, ENC1, ENDOV, ENG, ENO3, ENOSF1, ENOX1, ENOX2, ENPP2, ENTPD1, ENTREP3, EOGT, EPAS1, EPB41, EPB41L2, EPB41L5, EPDR1, EPHB1, EPHB2, EPHB6, EPM2A, EPN2, EPS15, EPS8, ERAP2, ERBB2, ERBB3, ERBIN, ERC1, ERCC1, ERCC4, ERCC6L2, ERG, ERGIC1, ERLIN1, ERMAP, ERMP1, ESRP2, ETFBKMT, ETS1, ETV5, EVI5, EXD2, EXOC2, EXOC4, EXOC5, EXOC6, EXOG, EXTL2, EZH1, EZH2, FAF1, FAM110A, FAM111A, FAM120A, FAM120B, FAM120C, FAM131B, FAM133B, FAM135A, FAM13A, FAM161A, FAM174B, FAM193A, FAM20C, FAM216A, FAM222B, FAM53C, FAM78B, FANCD2, FANCI, FANCM, FAP, FARP2, FAS, FASN, FASTKD3, FAT2, FAT4, FAXDC2, FBN1, FBXL19, FBXL2, FBXL5, FBXO11, FBXO28, FBXO31, FBXW7, FCGR2C, FCGR3A, FCHO2, FCHSD2, FCSK, FER, FERMT2, FERRY3, FES, FGD4, FGD5, FGD6, FGF1, FGFR1, FIGNL1, FILIP1, FKBP9, FKTN, FLNA, FLNB, FMNL2, FNBP1, FNBP1L, FNDC3A, FNDC3B, FOCAD, FOLR2, FOSB, FOXK1, FOXO3, FOXP1, FOXRED2, FRMD3, FRMD4B, FRMD6, FRS2, FRYL, FSD1L, FSTL1, FTO, FUT8, FYB1, FYN, FZD3, G2E3, GAA, GAB1, GAB3, GABPA, GAK, GALK2, GALNT1, GALNT10, GALNT11, GALNT15, GALNT6, GALNT7, GANAB, GAPVD1, GAREM1, GARIN2, GARNL3, GAS7, GASK1B, GATA2, GCC2, GCH1, GCNT2, GDF11, GEMIN5, GFI1, GFM1, GGA3, GGT1, GHDC, GIN1, GJA5, GJC1, GK5, GLB1L, GLCE, GLI3, GLS, GMEB2, GMFB, GNA13, GNB4, GNE, GNPAT, GNS, GOLGA1, GOLGA2, GOLGA4, GON4L, GORASP1, GPAM, GPC3, GPD2, GPHRA, GPR155, GPR180, GPR19, GPRASP2, GPRASP3, GPSM2, GRAMD2B, GRAMD4, GRAP2, GREB1, GSAP, GSKIP, GSPT1, GSTCD, GTF2H3, GTF2IRD2, GTF3C2, GTPBP2, GUCD1, GUCY1A1, GUCY1B1, GUF1, GYG2, GYS1, GZF1, HACD4, HACE1, HARS2, HAUS6, HCFC2, HDAC6, HDAC9, HDHD3, HDHD5, HEATR1, HEATR5B, HEATR6, HECTD1, HECTD2, HEG1, HELLS, HELZ2, HERC1, HERC3, HERC4, HERC5, HERC6, HFE, HHAT, HID1, HINT3, HIP1, HIPK1, HIPK2, HIVEP1, HJURP, HMBOX1, HMGB1, HMGCR, HMGCS1, HMMR, HNRNPUL1, HOXB6, HPS3, HPS5, HRH1, HSD17B4, HSDL2, HSP90AB1, HSP90B1, HSPA12B, HSPA4L, HSPG2, HSPH1, HYCC2, HYKK, IARS1, IARS2, IBTK, ICE2, IDE, IDI1, IDUA, IFNGR1, IFNLR1, IFT122, IFT140, IFT172, IFT56, IFT81, IFT88, IGF1, IGF2BP2, IGF2BP3, IKBKB, IKZF2, IL17RE, IL18, IL1RAP, IL1RN, IL33, IL6R, IL6ST, ILRUN, INPP4A, INPP4B, INPP5A, INPP5B, INPP5F, INPP5K, INTS1, INTS13, INTS14, INTS2, INTS3, INTS7, INTS8, INTS9, IP6K1, IPO13, IPO8, IQCE, IQGAP1, IQGAP2, IQSEC2, IRAG2, IRAK3, IRAK4, IREB2, IRGQ, IST1, ITCH, ITFG1, ITGA10, ITGA2, ITGA4, ITGA6, ITGAL, ITGAM, ITGAV, ITGB1, ITGB5, ITGB8, ITIH5, ITM2C, ITPRID2, ITPRIP, ITSN1, JADE1, JAK1, JAK3, JAM3, JARID2, JMJD1C, JRK, KANK1, KANK2, KANSL1, KANSL1L, KANSL2, KANSL3, KAT6B, KAT7, KATNIP, KBTBD4, KCNAB2, KCND1, KCNJ14, KCNJ2, KCNK7, KCNMA1, KCNN2, KCTD10, KCTD20, KCTD3, KCTD9, KDM2A, KDM2B, KDM3A, KDM3B, KDM4A, KDM4B, KDM4C, KDM6A, KDM7A, KHDC4, KIAA0040, KIAA0319L, KIAA0753, KIAA1549, KIAA1671, KIAA1755, KIDINS220, KIF11, KIF13B, KIF14, KIF15, KIF16B, KIF1B, KIF20B, KIF21A, KIF21B, KIF2A, KIF2C, KIF3A, KIF3B, KIF5C, KIF7, KIFAP3, KITLG, KIZ, KLC3, KLF11, KLHL12, KLHL2, KLHL20, KLHL7, KLHL8, KMT2C, KMT2E, KMT5A, KNTC1, KPNA6, KPNB1, KRABD2, KRABD5, KREMEN1, KRT8, KTN1, KYAT1, LAMA2, LAMA4, LAMB1, LAMB3, LANCL1, LARGE1, LARP4, LARS1, LARS2, LATS1, LATS2, LCP1, LCP2, LDLR, LDLRAD3, LDLRAD4, LDLRAP1, LEMD3, LGI4, LGR4, LIF, LIG4, LIMA1, LIMK2, LIMS2, LIN54, LIN7C, LIN9, LIPA, LMBRD1, LMLN, LNPK, LOXL3, LPCAT1, LPCAT3, LPIN1, LRBA, LRIG1, LRIG3, LRP12, LRR1, LRRC49, LRRC8A, LRRCC1, LRRK1, LRRK2, LRSAM1, LSR, LTBP1, LTBP3, LYNX1, LYPLA1, LYST, LZTS2, MAD1L1, MADD, MAF, MAGI3, MAGT1, MALL, MALT1, MAMDC4, MAML3, MAMLD1, MAN2B2, MANBA, MAP2, MAP2K4, MAP2K5, MAP3K11, MAP3K14, MAP3K20, MAP3K3, MAP3K4, MAP3K5, MAP3K6, MAP4, MAP4K1, MAP4K3, MAP7, MAPDA, MAPK7, MAPKAP1, MAPKAPK5, MAPKBP1, MARCHF7, MARF1, MAU2, MBNL1, MBNL2, MBOAT1, MBP, MBTPS1, MCF2L, MCM3AP, MCM8, MCMBP, MCMDC2, MCOLN2, MCPH1, MDM2, MDM4, ME1, MECOM, MECP2, MED1, MED12, MED15, MED23, MEF2A, MEF2D, MEGF8, MEIS1, MERTK, METAP1, MFAP3, MFN1, MFN2, MFSD1, MFSD6, MFSD8, MGA, MGAT1, MIA2, MIA3, MIB1, MICAL2, MICAL3, MICU1, MICU2, MID1, MIER1, MIER3, MINDY2, MINPP1, MIOS, MITF, MKNK2, MKRN2, MLH3, MLLT10, MLLT3, MMAA, MMS22L, MOB2, MOB3A, MON2, MORC4, MPDZ, MPP2, MPV17, MRAS, MRC2, MRPS27, MRTFA, MRTFB, MSH2, MSH6, MSL2, MSMO1, MSR1, MTA1, MTCL2, MTDH, MTERF1, MTF2, MTFR1, MTHFD2L, MTM1, MTMR10, MTMR9, MTOR, MTR, MTREX, MTRR, MTSS1, MTUS1, MUTYH, MX1, MX2, MXD1, MXI1, MYBL1, MYCBP2, MYEF2, MYO10, MYO1C, MYO1G, MYO5A, MYO6, MYO7A, MYO9A, MYO9B, MYOF, MYRF, NAA16, NAA40, NADK2, NAE1, NAPEPLD, NAPG, NAT10, NAV1, NAV3, NBAS, NBEA, NBPF1, NBPF11, NCAPD2, NCAPD3, NCAPG2, NCDN, NCEH1, NCF2, NCK1, NCK2, NCKAP1L, NCKAP5, NCKAP5L, NCOA1, NCOA2, NCOA3, NCOA4, NCOA7, NCOR1, NCOR2, NCSTN, NDC1, NDE1, NDRG1, NDRG3, NDRG4, NDST2, NEDD1, NEIL2, NEK11, NEK4, NEK9, NELL2, NEMF, NEMP1, NEO1, NET1, NF1, NF2, NFE2L1, NFIA, NFIB, NFIX, NFKB1, NFKBID, NFRKB, NFXL1, NFYA, NHLRC3, NIBAN2, NID1, NIN, NIPA1, NIPBL, NIPSNAP1, NKIRAS1, NLGN3, NLN, NLRC5, NLRX1, NMD3, NOL10, NOL11, NOL6, NOL8, NOSTRIN, NPAS2, NPAT, NPC1, NPEPPS, NPLOC4, NR1I3, NR3C1, NR4A2, NR4A3, NR5A2, NRAS, NRCAM, NRDC, NRDE2, NRP1, NSD2, NSG1, NSMAF, NSRP1, NSUN2, NT5C3A, NT5DC2, NT5M, NUBPL, NUDT12, NUDT13, NUDT16, NUMA1, NUMB, NUP153, NUP155, NUP205, NUP214, NUP58, NUP98, NUSAP1, NVL, NXPE3, NXT2, OBI1, OBSCN, OCRL, ODAD1, ODR4, OGA, OGDH, OGFOD1, OLFML2A, OPRL1, ORC1, OSBP2, OSBPL3, OSBPL8, OSBPL9, OSGIN2, OSMR, OTUD4, OVGP1, P2RX7, PABIR3, PACS1, PAICS, PAIP1, PALM, PALS1, PAM, PAN3, PANK2, PAPOLG, PAQR3, PARN, PARP11, PARP14, PARP9, PARPBP, PASK, PAXBP1, PBLD, PBRM1, PBX1, PBX3, PBXIP1, PCCA, PCDH17, PCDH18, PCDH7, PCGF5, PCGF6, PCMTD1, PCNX1, PCNX2, PCNX3, PCNX4, PDCL, PDE1B, PDE2A, PDE3B, PDE4A, PDE4D, PDE5A, PDE8A, PDGFC, PDGFD, PDK1, PDLIM5, PDP1, PDPK1, PDSS2, PDXDC1, PDZD4, PEG10, PEX1, PEX14, PFAS, PFDN6, PFKM, PGAP1, PGAP6, PGPEP1, PHACTR2, PHETA1, PHF3, PHF6, PHF8, PHIP, PHKA2, PHLDB1, PHTF2, PI4K2B, PI4KA, PI4KB, PIAS1, PIBF1, PIEZO1, PIGA, PIGG, PIGW, PIK3C2A, PIK3C2B, PIK3C3, PIK3R1, PIK3R3, PIK3R5, PIP4K2A, PIP5K1A, PITPNA, PITPNB, PITPNM2, PITRM1, PKD2, PKIG, PKM, PKN2, PKP4, PLA2G15, PLA2G4A, PLA2G6, PLCB1, PLCB3, PLCG1, PLCL2, PLEC, PLEK, PLEKHA2, PLEKHA5, PLEKHA8, PLEKHB2, PLEKHG2, PLEKHG3, PLEKHH1, PLEKHM1, PLEKHO2, PLK4, PLP1, PLSCR4, PLXNA1, PLXNB2, PLXNC1, PMEPA1, PMS1, PNPLA6, PNPLA7, PNPLA8, PNPO, PODN, POFUT3, POGK, POGZ, POLD3, POLE, POLE2, POLK, POLR1A, POLR1B, POLR2B, POLR3B, POLR3E, POP1, POU2F1, PPARD, PPFIA1, PPFIA4, PPFIBP1, PPIG, PPIP5K2, PPME1, PPP1R12A, PPP1R13B, PPP1R16A, PPP1R16B, PPP1R9A, PPP2R3A, PPP2R5D, PPP3CA, PPP3CB, PPP4R1, PPP4R3B, PPP6R3, PPWD1, PRDM10, PRDM2, PRDM4, PRELID2, PRELID3A, PREX1, PRIMPOL, PRKAB2, PRKCH, PRKCI, PRMT2IP, PRMT3, PRMT9, PROCA1, PRP4K, PRPF3, PRRC2B, PRRC2C, PRSS27, PRUNE1, PRX, PSAP, PSD3, PSMD2, PSME4, PTAFR, PTAR1, PTBP1, PTBP2, PTCD2, PTCH1, PTK2, PTK7, PTPA, PTPDC1, PTPN12, PTPN13, PTPN21, PTPN23, PTPN4, PTPN6, PTPN7, PTPRB, PTPRF, PTPRG, PTPRH, PTPRS, PTPRU, PTPRZ1, PUM1, PUM2, PUM3, PUS10, PUS7, PUS7L, PVR, PXK, PXYLP1, PYGL, PYROXD1, PYROXD2, QRICH2, QTMAN, QTRT2, R3HCC1L, R3HDM1, RAB23, RAB27A, RAB29, RAB2B, RAB30, RAB40B, RAB8B, RABGAP1L, RAD17, RAD18, RAD50, RAD51AP1, RAD52, RAD54L, RAD54L2, RAF1, RALBP1, RALGAPA1, RALGAPA2, RALGAPB, RANBP6, RAP1B, RARB, RASA1, RASA3, RASAL2, RASD2, RASGEF1B, RASGRF2, RASGRP3, RASSF2, RASSF8, RAVER2, RB1CC1, RBBP6, RBBP8, RBFOX2, RBL2, RBM23, RBM28, RBM41, RBM47, RBMS1, RBMS2, RBPJ, RC3H2, RCAN1, RCAN2, RCBTB2, RCC1L, RCN1, RDX, RECK, RELCH, RESF1, REST, RETREG1, RETREG3, REV3L, RFWD3, RFX2, RGL1, RGL2, RGPD4, RGS12, RHOBTB1, RHOT1, RHPN2, RIBC1, RIC1, RICTOR, RIGI, RIN2, RIN3, RINT1, RIOK3, RIPK1, RLF, RMI1, RMND1, RNASEL, RNF111, RNF123, RNF14, RNF144A, RNF150, RNF157, RNF168, RNF170, RNF182, RNF185, RNF213, RNF216, RNF24, RNF38, RNF40, RNF6, RNFT1, RNGTT, RNMT, ROBO1, ROBO4, RPAP1, RPL3, RPL36A, RPRD1A, RPRD1B, RPS6KA1, RPS6KA2, RPS6KB1, RPS6KC1, RPS9, RPTOR, RRAS2, RREB1, RRN3, RRP12, RRP1B, RSPH3, RSPRY1, RTTN, RUBCNL, RUFY2, RUFY3, RUNX1, RUSC2, S100A16, S100PBP, SACM1L, SACS, SAMD9, SAMD9L, SAMSN1, SARDH, SASH1, SASS6, SATB1, SBF2, SBNO2, SCAMP1, SCAP, SCARF1, SCFD1, SCMH1, SCN4B, SCNN1D, SCOC, SCRIB, SCRN1, SCRN3, SCUBE3, SCYL1, SDAD1, SDK1, SEC14L1, SEC23A, SEC23B, SEC24A, SEC24C, SEC31A, SEC61A1, SEC61A2, SECISBP2, SECISBP2L, SEL1L3, SELL, SEMA3B, SEMA3C, SEMA4A, SEMA4F, SEMA6A, SEMA6D, SEMA7A, SENP1, SENP2, SENP5, SENP7, SEPSECS, SEPTIN3, SEPTIN6, SEPTIN7, SERINC1, SERPINA3, SETD2, SETD5, SETX, SFMBT2, SFR1, SFXN5, SGCD, SGK1, SGMS1, SGMS2, SGO2, SGPL1, SGSM2, SH2D2A, SH3BP4, SH3BP5L, SH3D19, SHC1, SHC4, SHOC2, SIDT2, SIGLEC1, SIK3, SIL1, SIN3A, SIN3B, SINHCAF, SIPA1L1, SIPA1L2, SIRT1, SKA1, SKAP2, SKIC2, SKIL, SKP2, SLAIN1, SLC10A7, SLC11A1, SLC11A2, SLC12A2, SLC12A6, SLC16A10, SLC16A14, SLC16A2, SLC16A3, SLC16A4, SLC17A5, SLC19A1, SLC19A2, SLC1A3, SLC1A5, SLC20A2, SLC23A2, SLC24A1, SLC25A30, SLC25A36, SLC25A44, SLC25A45, SLC25A46, SLC25A51, SLC26A11, SLC27A4, SLC2A5, SLC30A5, SLC30A6, SLC35A3, SLC35B4, SLC35D4, SLC35G2, SLC36A4, SLC37A2, SLC37A3, SLC38A2, SLC38A6, SLC38A9, SLC39A10, SLC39A8, SLC39A9, SLC41A1, SLC41A3, SLC44A2, SLC45A2, SLC47A1, SLC4A7, SLC6A15, SLC6A6, SLC8A1, SLC9A1, SLC9A5, SLC9A6, SLC9A8, SLF1, SLFN11, SLMAP, SLTM, SMAP2, SMARCA2, SMARCA4, SMARCAD1, SMARCC1, SMARCC2, SMC2, SMC4, SMC5, SMCHD1, SMG6, SMIM13, SMO, SMOC2, SMYD5, SND1, SNED1, SNRK, SNRNP200, SNX1, SNX10, SNX13, SNX14, SNX16, SNX19, SNX21, SNX24, SNX27, SNX30, SNX33, SOAT1, SOCS5, SORBS1, SORCS2, SORL1, SOS1, SOS2, SOX5, SP1, SP3, SPART, SPAST, SPATS2L, SPDYE6, SPECC1, SPEN, SPG11, SPG7, SPIDR, SPIRE1, SPIRE2, SPTAN1, SPTB, SPTBN1, SRBD1, SRCAP, SRGAP1, SRP68, SRPK1, SS18, SSBP2, SSX2IP, ST3GAL3, ST6GAL1, ST6GALNAC3, ST7L, STAG2, STAM, STARD7, STAT2, STAT3, STAT5A, STAT6, STAU2, STEAP4, STIM1, STIM2, STK24, STK35, STK38L, STK4, STOM, STRBP, STRN, STRN3, STX16, STX1A, STXBP4, SUCLA2, SUCLG2, SUCO, SUPT16H, SUPT5H, SUV39H1, SUZ12, SV2A, SVIL, SWAP70, SWT1, SYK, SYN3, SYNE3, SYNGAP1, SYNJ1, SYNM, SYT17, SYTL3, TAB2, TAB3, TACC1, TADA3, TAF1, TAF5, TANC1, TANC2, TAOK1, TAOK2, TAOK3, TAPT1, TARS1, TASOR, TASOR2, TASP1, TBC1D13, TBC1D14, TBC1D15, TBC1D16, TBC1D19, TBC1D22B, TBC1D23, TBC1D31, TBC1D4, TBC1D5, TBC1D8, TBC1D9B, TBCEL, TBCK, TBL1XR1, TBL2, TBX3, TCAIM, TCEA1, TCEAL1, TCF12, TCF4, TCF7L2, TCP11L2, TDG, TDRD3, TDRD7, TDRKH, TEAD1, TEAD2, TECPR2, TEK, TENT4A, TEP1, TES, TESK2, TET2, TEX10, TEX261, TFAP2A, TFAP2C, TFDP2, TFEB, TFPI, TFRC, TGDS, TGFA, TGFBR1, TGFBR3, TGM2, TGOLN2, THADA, THAP6, THBS3, THRA, THSD1, TIAM1, TIE1, TIMM50, TIPRL, TIRAP, TJAP1, TLCD3A, TLCD5, TLE2, TLE4, TLK1, TLK2, TLN2, TLR2, TLR3, TM9SF4, TMCC1, TMCC2, TMEM108, TMEM131, TMEM131L, TMEM135, TMEM161B, TMEM164, TMEM168, TMEM245, TMEM260, TMEM263, TMEM268, TMEM47, TMEM62, TMEM63B, TMEM67, TMEM71, TMEM94, TMOD2, TMTC1, TMTC2, TMX3, TNFAIP8, TNFRSF10B, TNFRSF19, TNFRSF1B, TNIK, TNIP1, TNKS, TNPO1, TNPO2, TNPO3, TNRC6A, TNRC6B, TNS1, TOGARAM1, TOM1L2, TOP2B, TOP3A, TOPORS, TP53, TP53BP1, TP53BP2, TPCN1, TPD52L2, TPK1, TRAF5, TRAPPC10, TRAPPC11, TRAPPC12, TRAPPC2, TRAPPC6B, TRIB1, TRIB3, TRIM14, TRIM33, TRIM37, TRIM45, TRIM5, TRIM68, TRIP11, TRIP12, TRMT10A, TRMT1L, TRMT9B, TRPC4AP, TRPM4, TRPM7, TRPS1, TRPV1, TRPV4, TRRAP, TSC1, TSC2, TSLIG3A, TSNAXIP1, TSPAN11, TSPAN12, TSPAN7, TTBK2, TTC19, TTC21A, TTC23, TTC27, TTC3, TTC33, TTC39C, TTC7B, TTF1, TTLL11, TTLL5, TTN, TTPAL, TTYH3, TUBD1, TUBGCP2, TUBGCP6, TUFT1, TUG1, TUT7, TXNDC16, TYK2, TYW1, U2SURP, UACA, UBA1, UBA3, UBAP2, UBE2O, UBE2W, UBE3B, UBE3D, UBE4B, UBQLN4, UBR2, UBR3, UBR5, UBTF, UBXN4, UCK1, UEVLD, UGGT2, UHMK1, ULK4, UPF1, UPRT, URI1, UROS, USF3, USP16, USP19, USP22, USP28, USP3, USP32, USP33, USP34, USP37, USP40, USP53, USP54, USP7, USPL1, UVRAG, VAC14, VAMP7, VANGL1, VARS1, VAV3, VCAM1, VCAN, VCL, VEZT, VGLL4, VIPAS39, VMP1, VPS13A, VPS13D, VPS39, VPS41, VPS45, VPS50, VPS54, VPS8, VRK2, VSIG10, VSIG4, VXN, WAPL, WARS1, WASF3, WASHC2C, WASHC4, WASHC5, WDFY3, WDHD1, WDR19, WDR25, WDR44, WDR47, WDR48, WDR6, WDR75, WDR81, WDTC1, WIPF1, WNT4, WNT5A, WRN, WWC2, WWC3, WWOX, WWP2, XIAP, XPO1, XPO7, XRCC4, XRCC6, XRN1, XRN2, YES1, YPEL4, YTHDF1, YTHDF2, YTHDF3, YY1AP1, ZBED8L, ZBTB10, ZBTB14, ZBTB24, ZBTB37, ZBTB40, ZBTB43, ZBTB49, ZC3H11A, ZC3H7A, ZC3HAV1, ZCCHC10, ZCCHC14, ZCCHC7, ZCCHC8, ZCWPW1, ZDHHC13, ZDHHC14, ZDHHC23, ZDHHC5, ZDHHC8, ZEB1, ZEB2, ZFAT, ZFP1, ZFP30, ZFP62, ZFP90, ZFPM2, ZFR, ZFTA, ZFX, ZFYVE1, ZFYVE16, ZFYVE26, ZGRF1, ZIK1, ZKSCAN1, ZKSCAN7, ZMIZ1, ZMYM1, ZMYM4, ZMYM5, ZMYND11, ZNF100, ZNF106, ZNF12, ZNF136, ZNF141, ZNF143, ZNF146, ZNF160, ZNF17, ZNF180, ZNF211, ZNF248, ZNF254, ZNF260, ZNF274, ZNF277, ZNF30, ZNF320, ZNF331, ZNF333, ZNF335, ZNF33A, ZNF34, ZNF341, ZNF385A, ZNF397, ZNF417, ZNF418, ZNF419, ZNF430, ZNF436, ZNF445, ZNF45, ZNF461, ZNF484, ZNF500, ZNF502, ZNF506, ZNF507, ZNF521, ZNF532, ZNF540, ZNF548, ZNF549, ZNF557, ZNF562, ZNF565, ZNF566, ZNF568, ZNF571, ZNF605, ZNF608, ZNF611, ZNF613, ZNF615, ZNF619, ZNF621, ZNF627, ZNF638, ZNF644, ZNF652, ZNF680, ZNF7, ZNF717, ZNF75D, ZNF772, ZNF778, ZNF786, ZNF791, ZNF814, ZNF83, ZNF839, ZNF85, ZNF880, ZRANB3, ZSCAN2, ZSCAN20, ZSCAN22, ZSCAN25, ZSCAN29, ZWILCH, ZXDC, ZYG11B, ZZZ3

Column: 13073_2016_339_MOESM8_ESM.xls-M_Gene-HUGO_id
Genes (95): ADGRB1, AFM, AGAP2, AIRE, AMBP, AMH, ARX, ATOH1, C1QL1, C2CD4B, C7, CA4, CALCR, CAMK2B, CAVIN2, CCN1, CCR9, CD72, CDH9, CELF3, CFAP276, CLDN11, CMA1, CNGA1, COL6A5, COL7A1, CTNND2, CTSG, DLL4, DLX1, DNALI1, EGR3, ENPP1, FAM177B, FHL5, FLRT1, FLT1, FLT4, GABRD, GALR1, GLB1L3, GLIS1, GLS2, GNGT1, HAP1, HBG1, HBG2, HIGD1B, HSPB7, IFNG, IGFL2, IL27, INHBE, ITPRIPL1, KPLCE, LAIR2, LDB2, LIN7A, MATN4, MMP12, MMP3, NOX4, P2RY13, PANX2, PDK4, PI3, PLG, PNMT, PRDM8, PRKCB, PRR15L, RAPGEF5, RGCC, RTL1, SAXO2, SCARF1, SERPINE1, SFTPD, SHOX2, SLC30A8, SNCG, SPRR2G, SSX2, SSX4, TBC1D9, TCEAL7, TENM3, TMOD1, TNFRSF13B, TPSD1, TRIM7, TROAP, TUBA3D, TWIST2, ZCCHC12

Column: 13073_2016_339_MOESM8_ESM.xls-N_Gene-HUGO_id
Genes (206): ADCY1, ALAS2, ALDOB, ALOX12B, ALOX15B, ANKRD2, ANO3, ANXA8, AQP5, BAIAP3, BCL11A, BCL2A1, C1QTNF9B, C7, CALB2, CAMK2B, CAPS, CCNE1, CD68, CD80, CDKN2A, CEMIP, CFAP276, CHRNB4, CKMT1B, CLCNKB, CLSTN2, CLYBL, CMPK2, COL12A1, COL14A1, COL6A6, CPAMD8, CPNE9, CST2, CTNND2, CYP2S1, CYP4Z1, DCSTAMP, DDX60, DIO2, DKK2, DLGAP1, DMRTB1, DPYSL4, EEF1A2, EGR1, ELANE, EMID1, ENTHD1, ENTREP2, EPB42, EPOP, EPPIN, ERMN, F2RL2, FABP7, FAM181B, FN1, FOXA1, FOXI1, FOXS1, FREM2, FRG2B, FXYD1, GABRG1, GAMT, GATA5, GNAZ, GPR37L1, GPR55, GZMB, H2BC18, H2BC26, HAS1, HBG1, HCN4, HEMGN, HFE, HLA-G, HMSD, HOXB5, IFIT1, IFIT3, IGF2BP1, IGFBP5, IL11, IL33R, INHBA, ITIH5, KCNF1, KCNG3, KCNK4, KCTD14, KIAA1755, KIF1A, KLRG2, KRT6B, KRT79, KRT85, KRTAP3-1, LAT, LGI3, LHX3, LONRF2, LOX, LRFN5, LRRC17, LRRC4C, LTBP4, LYZL2, MASP1, MEOX1, MINAR1, MMP11, MRGPRX3, MROH7, MUC21, MYBPH, MYO1A, MYO3A, NAPSA, NCS1, NHLRC4, NIM1K, NMU, NOTUM, NPTX1, NWD2, OXTR, P2RY6, PABPC5, PALM3, PCDHB3, PCDHB6, PCDHGA1, PCDHGA5, PCOLCE2, PFKFB1, PGAM2, PGC, PI15, PI3, PLA2G2E, PLA2G5, PNMA5, POSTN, POU6F2, PRSS3, PSCA, PTGS2, QPRT, RBM24, REN, RHCG, RILP, RPL21, S100B, SALL1, SAPCD2, SEMA3A, SERPINI1, SFTPA2, SFTPB, SHISA3, SKA1, SLC22A1, SLC26A4, SLC27A4, SP9, SPDEF, SPDYC, SPEG, SPINK5, SPINK7, SPMIP6, SPRR2A, SPX, SRSF12, STAC2, STEAP1B, STRA6, SULT1A1, SYT1, TACSTD2, TARP, TBC1D3G, TCP11, TEX19, TGM3, TNFRSF18, TNNT1, TPX2, TROAP, TTYH1, UNC13A, UPK1A, UPK2, UTS2, VGF, VGLL1, VTCN1, WFDC5, ZDHHC11, ZNF536, ZNF80

Column: 13073_2016_339_MOESM8_ESM.xls-T_Gene-HUGO_id
Genes (337): ABRA, ADAM33, ADAMTS19, ADCYAP1, AFP, AGRP, AHSG, ALDH1A3, ALOX15, AMBP, AMH, ANKRD1, ANPEP, APOBEC2, ARC, ARG1, ARX, ASCL2, ASIC1, ASIP, ASPN, ASPNAT, ATP8B3, AVPR1A, BARX1, BCAN, BCAS1, BFSP2, BHLHA15, BIRC5, BLK, BTN1A1, C10orf71, C1QL2, C2CD4A, CA12, CA4, CALY, CAPN6, CAPS, CATSPER1, CCN5, CD160, CD1B, CD300LG, CDA, CDC20, CDH9, CDKN2A, CDKN3, CDO1, CHAF1B, CHL1, CHRM3, CHRNA4, CHRNB4, CHST4, CILP2, CIMIP2C, CIROZ, CLCNKB, CLEC12B, CMA1, CNR1, CNR2, CNTNAP2, COL11A2, COLGALT2, COX7A1, CPZ, CR2, CRHBP, CRLF2, CRYM, CSAG3, CST5, CTHRC1, CTSG, CWH43, CXCL13, CXCL8, CYP26A1, CYP2B6, CYP3A4, CYP4B1, CYP4V2, DCANP1, DCBLD2, DGKB, DHDH, DLK2, DLX6, DMRTB1, DMRTC1B, DNASE1L3, DPYS, DQX1, DSG4, ECEL1, EDA, EGFR, EGR1, EN1, ENHO, EYA4, F10, F11, FAM171A2, FAM177B, FAM9B, FCN2, FCRLA, FGF16, FLNC, FMO3, FOLH1, FOXI2, FREM1, FRMD7, FRMPD2, FUT9, G6PD, GABRA2, GABRB2, GALNT16, GHRL, GJB5, GJB6, GLP1R, GLS2, GP1BA, GPR156, GPR19, GPR26, GRIA4, GRIK4, GRM1, GZMM, H2BC18, H4C2, HBG1, HBG2, HCAR1, HCN4, HDC, HHLA2, HMGCLL1, HOATZ, HOXA13, HOXA7, HOXB13, HOXC5, HOXC9, HOXD10, HR, ICAM4, IGFL1, IGFL3, IGFN1, IL12B, IL19, IL2, INHBE, ISYNA1, ITGA11, ITPKA, IVL, JAKMIP1, JCHAIN, JPH4, JSRP1, KCNK5, KCP, KLF5, KLHL41, KLK4, KLRC3, KRT3, KRT5, KRT75, KRTAP3-2, LAMP5, LEP, LGI1, LGI2, LHB, LHX1, LIMS3, LINGO2, LIPG, LOX, LOXL1, LRRTM1, LTF, LY6D, MAB21L2, MACC1, MAGEC3, MAL, MASP2, MCEMP1, MCOLN3, MET, MFAP5, MMP27, MNX1, MS4A1, MSTN, MT1E, MT2A, MUC2, MYEOV, MYL4, MYO3A, MYOM3, MYT1, NEIL3, NMU, NOX5, NPPC, NQO1, NRG1, NRIP3, NTRK2, NTSR1, OCA2, OPRK1, OR10H1, OXCT2, P2RY12, P2RY13, PAX2, PCDH15, PCDHB11, PCDHGA2, PCDHGA7, PCSK1, PCSK6, PDE8B, PHGR1, PI15, PITX1, PKP3, PLA2G2A, POTEH, POU2F2, PPDPFL, PPFIA4, PPP1R1A, PRAME, PRB1, PRDM8, PRR15L, PRRG2, PSCA, PTGFR, PTHLH, RGL4, RGS13, RIMS3, RSPO1, RTN4RL2, RUMY1, S100A12, SALL4, SCGB2A2, SCN2B, SDR16C5, SDS, SEMA3A, SERTM1, SFRP5, SFTPC, SHOX2, SKA1, SLC13A2, SLC14A2, SLC16A11, SLC18A2, SLC22A16, SLC45A2, SLC4A10, SLC51A, SLC6A13, SLC7A13, SMCO1, SMOC2, SNORC, SOSTDC1, SOX10, SOX2, SOX3, SPDEF, SPOCD1, SPOCK1, SST, ST18, ST8SIA1, STAB2, STAC2, STAR, STC1, STEAP1, SYNC, SYNE4, SYNPO2L, SYT1, TARP, TBX18, TBX22, TCF15, TCHH, TCN1, TDO2, TEKT1, TERT, TLR10, TM4SF19, TMEM252, TNNI3, TPSB2, TRIM15, TRIM16, TUBA3E, TUBB1, UCN2, UGT2A1, ULBP2, UPK1A, USH1G, VIP, VIPR1, WFDC12, WNT4, ZFP57, ZIC4, ZNF662

Column: 13073_2016_339_MOESM8_ESM.xls-S_Gene-HUGO_id
Genes (238): ACSBG1, ADAMTS19, AFP, AHSG, AMH, AMPD1, ANO3, APOA1, AQP5, AR, ARX, ASIC1, ASPH, ATP1A2, BCO2, BIRC5, BIRC7, C10orf71, C1QL1, C1QTNF12, C1QTNF9B, CALCR, CAMK2B, CAPS, CARD11, CBY2, CCDC158, CD164L2, CD7, CDH9, CDHR2, CDT1, CFAP276, CFAP54, CHAF1B, CHIT1, CHL1, CIDEC, CILP, CKM, CLDN8, CLSTN2, CMA1, CNGA1, COL10A1, COL22A1, COLGALT2, COX7A1, CPNE8, CRH, CST2, CST5, CST6, CTSG, CXCL13, CXCL2, CXCL3, CXorf49B, CYP26A1, CYP4B1, CYP4F8, CYP4V2, CYP4Z1, DACH2, DLGAP5, DLL3, DNASE1L3, DQX1, ENAM, EPHA7, F10, F2RL2, FCRLB, FLNC, FOXI1, FREM2, FRMD7, FUT9, FZD9, G6PD, GALNT16, GALR1, GDF6, GDPD3, GFI1B, GLP1R, GLS2, GNA14, GPR158, GPR19, H1-4, HAL, HAMP, HBG1, HBG2, HBQ1, HDC, HGD, HOXB13, HOXC8, HOXD1, HR, HSD11B2, HTRA3, ICAM4, IGFL1, IL27, INHBE, INSL4, IPCEF1, ITGBL1, ITPKA, IVL, KCNF1, KCNK5, KCP, KDF1, KEL, KIF15, KIR2DL4, KLF5, KLK4, KLRC2, KNDC1, KPLCE, KREMEN2, LAMB4, LAX1, LCE3A, LILRA4, MACC1, MAGEA12, MAGEA3, MAGEA6, MATN3, MATN4, MCEMP1, MMP1, MMP12, MNX1, MOV10L1, MS4A15, MSTN, MT1E, MUC20, MYBPHL, MYOT, NEIL3, NKX2-3, NQO1, OPRK1, OPRPN, OR56A3, PAX7, PCDHGA7, PCDHGB2, PGA5, PGC, PI15, PIR, PITX1, PITX2, PKP3, PLEKHG7, PLG, PM20D1, POU2F3, PPFIA4, PPP4R4, PSCA, PSMC3IP, PTGS2, PTHLH, PTPRR, PTX3, RAET1E, RAET1G, RASSF10, RASSF6, RCAN1, RGS11, RGS13, RIMS3, RIMS4, RTL1, S100A4, S100A9, SAXO2, SDS, SELP, SHISAL2A, SKA1, SLC10A4, SLC14A1, SLC14A2, SLC18A2, SLC25A21, SLC30A8, SLC51A, SLC6A13, SLC7A4, SLITRK5, SNCG, SNORC, SOX3, SPACA5, SPIB, SPMIP5, SPOCK1, SSC5D, STAC2, STEAP1, SYT1, TBX10, TCHH, TENM3, TIAM2, TK1, TLR10, TMEM139, TMEM45A, TMEM71, TMEM92, TNNI3, TPSD1, TRIM7, TSPAN7, TUBA3D, UGT2A1, USH1G, WFDC12, WFDC6, WNT9B, XG, ZDHHC22, ZFP57, ZNF610, ZNF860

Column: 13073_2016_339_MOESM8_ESM.xls-M_Event-HUGO_id
Genes (39): ACOT11, ADORA2A, AGPAT1, ALKBH2, ARFGEF2, BIN2, CA12, CACNA2D4, CCDC88B, CLEC7A, FAAP100, HMGA1, IREB2, KRT10, LGMN, MCM8, MSR1, MYNN, NAXD, PDE7A, PEAR1, PLA2G15, POSTN, PRXL2A, RAN, RBPJ, SCIMP, SEPTIN8, SETDB2, SH3BGR, SLK, SMARCA2, SNUPN, TCF4, TIE1, TRAF3IP3, VAV1, ZNF33A, ZNF385A

Column: 13073_2016_339_MOESM8_ESM.xls-N_Event-HUGO_id
Genes (41): ABLIM2, ANKS1B, ARMC9, CCL28, CCND3, CEP164, CHEK1, CLCF1, CSTPP1, DIDO1, FAHD1, FAM161A, FAM216A, FBXW2, GPR68, HLA-F, HP1BP3, LIG1, MYL6, OPA1, OTUB1, PDHB, PDLIM7, PLCD4, RAB3IP, RINL, RXRB, RXYLT1, SEPTIN1, SERPINA1, SLC25A22, SLK, SNX1, TCAF1, TCF20, THEM4, THUMPD3, TLCD1, TMEM79, TPM1, ZDHHC13

Column: 13073_2016_339_MOESM8_ESM.xls-T_Event-HUGO_id
Genes (89): ACOT11, ADPRHL1, AP2A1, ARHGEF9, BMERB1, C5orf22, CAMTA1, CANT1, CCDC51, CFAP70, CPEB2, CPM, CPNE5, CRACR2B, CYP20A1, CYP27B1, DAXX, DCLRE1C, EAF2, ECI2, EEF1AKMT1, ENAH, EPS8L2, FANCA, FANCE, FGD2, FNBP1, GORASP1, GRB7, HEYL, HPS3, IBA57, IKBKG, IL18BP, JADE2, KCNC4, KIAA1549, KIFC3, LRRC8D, LRRCC1, MAP3K6, MCF2L, MDM4, MECP2, MORF4L2, MTRF1L, NAAA, NADK, NAT9, NAXD, NFIC, NME6, PACRGL, PGF, PIERCE1, PIGV, PIH1D2, PLA2G15, PLCD1, PNISR, PODNL1, PPHLN1, PQBP1, RAB37, RALGPS2, RBM7, RGS3, RIC8B, RINL, RPUSD1, SAAL1, SLC35A3, SLC38A6, SLK, SNRNP70, SPART, STRIP1, SYTL3, TMEM205, TMEM79, TNFRSF14, TRPM2, VPS29, WDSUB1, ZNF121, ZNF276, ZNF606, ZNF805, ZNF844

Column: 13073_2016_339_MOESM8_ESM.xls-S_Event-HUGO_id
Genes (84): ACOT11, AP2A1, APTX, ARHGAP24, ARHGEF9, ARID3B, ATAT1, CANT1, CCDC51, CDK16, CFAP70, CRACR2B, CYP20A1, CYP27B1, DEDD, DENND1C, DRC9, EAF2, ECI2, EEF1AKMT1, EIF5A, ENAH, FAHD1, FANCA, FNBP1, GORASP1, GPX3, GRSF1, HEYL, IKBKG, IL18BP, JADE2, KCNC4, KCTD9, KIAA1549, KIFC3, LRRC8D, LRRCC1, MECP2, MORF4L2, MTRF1L, NAAA, NABP1, NADK, NAT9, NDUFAF5, NFIC, NME6, NR4A1, OPA1, PACRGL, PARD3, PGF, PLA2G15, PLCD1, PODNL1, PPHLN1, PPM1B, RAB37, RALB, RBM7, RGS3, RINL, RPUSD1, SEPTIN8, SHE, SHROOM2, SLC12A2, SLC35A3, SLC38A6, SLC39A14, SLK, SPART, STK35, STRIP1, TBC1D15, TDG, TFEB, THAP9, TMEM205, TNFRSF14, VPS29, ZNF805, ZNF844
